Paper: PMC7409404
Source: Rummagene, which extracts columns of genes from supplementary tables. Genes are given as human symbols even where the study used another organism, and not in the table's order.

Column: 13098_2020_573_MOESM1_ESM.docx-0-Expression_marker
Caption: specific pattern of surface markers associated to these cells by flow cytometry (Additional file **1**)  Additional file 1. Materials and Methods. Table S1. Analysis of mesenchymal stem cell markers in hASC by flow cytometry. Table S2. Diameters of microencapsulated BSA and SpA proteins in 1.5% sodium alginate
Genes (7): CD19 CD34 CD44 ITGB1 NT5E PTPRC THY1
